Paper: PMC4432483
Source: Rummagene, which extracts columns of genes from supplementary tables. Genes are given as human symbols even where the study used another organism, and not in the table's order.

Column: v1.xml-Table_4-Gene_Symbol
Genes (44): ADIRF, ANLN, ANXA2, APOC1, APOE, C7, CDK18, CLDND1, CLIC1, COL6A2, DNAJA4, DNM3, ENPP6, FMNL2, GJB6, HP, HSPH1, KCNJ16, LGALS3, LSP1, LYZ, MAOA, MATN2, MOBP, MT-CO2, MT-CYB, MT-ND2, PDLIM4, PIP4K2A, PKP4, PLCL1, PLP1, PTGDS, RBP4, S100A4, S100A6, SLC1A2, SLC39A10, SOD3, STK39, TAGLN2, TBC1D4, TSTD1, VIM
